Paper: PMC12346938
Gene lists read by software from the paper's tables and supplementary files (Rummagene). Names were converted to human gene symbols, whatever the organism studied; row order is not kept.

Column: ijms-26-07417.nxml-Table_1-Target_Gene
Genes (8): ADRB2, GAPDH, TGFB1, ADRA1B, COL4A1, ADRA1A, TH, IL17A
